Gene lists read by software from the paper's tables and supplementary files (Rummagene). Names were converted to human gene symbols, whatever the organism studied; row order is not kept.

Genes (153): SCN4A ACOXL ZNF165 NME5 EMILIN3 FHIT GPR179 TMEM130 SART1 NDST3 PEX11G LDHB SLC35G1 CYSLTR1 CALY RBP1 FOXF2 MFRP ENTPD1 VCAM1 LRRN3 SOD3 R3HDML ST8SIA1 GPR31 CD84 NOPCHAP1 C6orf15 TYRP1 ABAT ATP6V1B1 SQOR ATG9B WFDC8 MR1 UNC80 PRSS33 SDF2L1 ZNF575 USH1C LHFPL5 CRYZ MAPRE3 ENPP3 UFC1 ODAPH DLX3 CCDC14 CCIN HACD4 GSPT2 BCL2L15 ANGPT1 PGR GUCA1B GSC2 ZNF658 PIK3R6 INPP4B ZNF112 SF3B6 RPS3A PHF5A FRRS1L CAPSL PNMA2 MC3R CNGA1 HTR2A MUC5AC TAGAP STC1 RPS25 H2AC20 MIA MCTP1 RPS13 IDO1 SPCS2 FAM161A RPS27L FOXP3 OPRD1 CASR ZNF391 DLK1 TAFA5 RBP4 TLR6 GNG11 NUTM1 CDHR5 ATP8A2 CD180 ACOT12 HTRA3 COL6A3 RPS6KA5 MKKS ACHE ACAN IL20RA PLCL1 SOCS2 SCRT2 RIIAD1 IGFBP3 CIART LRRC9 SCG2 CNTN4 PON3 ZNF2 PYY C13orf46 AMZ1 PPP1R42 UNC45B LRP3 DSCAML1 MMP1 SMIM17 STEAP4 HS3ST3B1 NPBWR1 LAMA1 SOAT2 KIF9 IFNE SST CNTN5 SLC34A2 GGT6 MROH7 RANBP3L VSTM2L ESR1 BCAS2 EID1 JAZF1 LPXN VBP1 LYZ SNTG1 KIAA2012 ARHGEF15 SHISA7 OOEP RBM15B GABRR3 MTCL3 WNK4 OIP5
Column: 41598_2025_766_MOESM7_ESM.xlsx-Sheet1-Unnamed_1

Paper: PMC12056127
